Source: Rummagene, which extracts columns of genes from supplementary tables. Genes are given as human symbols even where the study used another organism, and not in the table's order.

Genes (27): FAF1 NIPSNAP2 HSPA2 USP5 MINDY3 UCHL5 YWHAZ USP13 PSMD9 USP7 KCMF1 ADRM1 TUBB6 HUWE1 SNAP25 TXNL1 TAX1BP1 SQSTM1 YWHAG ECPAS PSMD5 VCP UBE3A DBN1 TUBB USP14 UBR4
Column: fnmol-03-00012.nxml--Gene_symbol
Caption: proteins have previously also been reported to interact with proteasomes from non-neuronal cells (Table **3**)  Comparison of proteasome composition from different mammalian cells determined by proteomic approachesADRM1DBN1ECM29FAF1FAM188AGBASGRIP1AP1HSPA2HUWE1KCMF1PSMD5PSMD9SNAP25SQSTM1TAX1BP1TXNL1TUBB5TUBB6UBE3AUBR4UCHL5USP13USP14USP5USP7VCPYWHAGYWHAZ

Paper: PMC2901091
